Source: Rummagene, which extracts columns of genes from supplementary tables. Genes are given as human symbols even where the study used another organism, and not in the table's order.

Genes (50): ADORA2A, BTLA, CD160, CD244, CD27, CD274, CD276, CD28, CD40, CD48, CD70, CD80, CD86, CD96, CTLA4, ENTPD1, HAVCR2, HHLA2, ICOS, ICOSLG, IDO1, IL10, IL6, KIR2DL1, LAG3, LGALS9, LTA, MICB, NT5E, PDCD1, PVR, RAET1E, TGFB1, TIGIT, TMIGD2, TNFRSF14, TNFRSF17, TNFRSF18, TNFRSF25, TNFRSF4, TNFRSF8, TNFRSF9, TNFSF13, TNFSF14, TNFSF15, TNFSF18, TNFSF4, TNFSF9, ULBP1, VTCN1
Column: ijgm-17-2389.nxml-Table_1-Immunomodulator

Paper: PMC11132118
